Gene lists read by software from the paper's tables and supplementary files (Rummagene). Names were converted to human gene symbols, whatever the organism studied; row order is not kept.

Genes (7): ANOS1, AR, DCAF17, HSD3B2, NR0B1, PROP1, SRD5A2
Column: 12967_2019_Article_2019.nxml--Unnamed_4
Caption: the Y chromosome (listed in Tables 1, 2) and monogenic diseases (listed in Tables **3**)  The genetic causes related to pretesticular male infertility: from the first observation to the reportGenetic alterationsANOS1From BBS1 to BBS19NR0B1DCAF17RNF216, PNPLA6HFE (typically p.Cys282Tyr and p.His63Asp can be performed first)ARHSD3B2PROP1SRD5A2

Paper: PMC6694655
